Paper: PMC6145927 (part 4 of 5)
Source: Rummagene, which extracts columns of genes from supplementary tables. Genes are given as human symbols even where the study used another organism, and not in the table's order.

Column: 41467_2018_5729_MOESM6_ESM.xlsx-Chromatin_Modifier_Genesets-NUYTTEN_EZH2_TARGETS_UP
Caption: selection occurs in the drug-induced differentiation-state enriched DTPs. We performed whole exome sequencing on HCC11**4**  Supplementary Data 3
Genes (1024): ABCA13, ABCA5, ABHD13, ABL2, ABTB2, ACBD5, ACE2, ACOT2, ACTR3, ACYP2, ADAM17, ADAM8, ADAMTS14, ADAMTS6, ADAR, ADGRL1, ADIPOR2, ADM, ADRB2, ADSS2, AGPAT3, AGRN, AGT, AHNAK2, AHRR, AIM2, AKIRIN2, ANGPTL4, ANK1, ANKFY1, ANKRD10, ANKRD30B, ANKRD37, ANKRD46, ANPEP, ANXA1, ANXA2, ANXA4, ANXA5, AP1AR, AP1S2, AP3M1, APBB2, APC2, APLN, APLP2, APOL2, APOL3, APOL6, APP, AQP11, AQP3, ARF3, ARFGEF1, ARHGAP17, ARHGAP21, ARHGAP39, ARID5B, ARL2BP, ARL4C, ARL5B, ARL6IP1, ARMC8, ARMCX3, ARRDC3, ARRDC4, ASB2, ASIC1, ATF3, ATF5, ATG12, ATP1B1, ATP2A2, ATP6AP1, ATP6AP2, ATP6V1A, ATP6V1G1, AXIN2, AZI2, B2M, B4GALT5, B4GALT6, BACE1, BACE2, BACH1, BACH2, BAG2, BAG4, BAIAP2, BANK1, BASP1, BATF2, BBC3, BBS5, BCL10, BDKRB1, BDNF, BEAN1, BHLHE40, BIRC2, BIRC3, BLCAP, BLZF1, BMF, BMPR2, BNIP3, BRI3, BTN3A3, C11orf96, C1GALT1C1, C1R, C1S, C1orf116, C1orf54, C3orf52, C5orf15, C6orf141, CA12, CA13, CAB39, CALU, CAP2, CAPRIN2, CASP1, CASP7, CAST, CCDC117, CCDC126, CCDC167, CCDC88A, CCL20, CCL26, CCN2, CCNJ, CCNYL1, CCPG1, CCR1, CD24, CD44, CD47, CD58, CD59, CD69, CD83, CDC42, CDC42EP3, CDC42EP4, CDC42SE1, CDC42SE2, CDH11, CDKL5, CDKN1A, CEACAM1, CEBPB, CEMIP2, CEP19, CEP250, CEPT1, CFHR3, CFLAR, CGREF1, CHMP5, CHST7, CHSY1, CISD2, CITED4, CKAP4, CLCN6, CLCN7, CLDN1, CLDN12, CLDN14, CLEC2B, CLEC7A, CLIC4, CLN5, CLTRN, CMC1, CMTM1, CNIH3, CNOT12, CNRIP1, COBLL1, COL16A1, COL5A1, COL6A1, COLGALT2, COMMD10, COPS5, CORO1C, COXFA4L3, CPA4, CPEB2, CPED1, CPNE8, CPQ, CREB5, CSF1, CSF2, CTH, CTSB, CTSC, CTTN, CXCL1, CXCL10, CXCL2, CXCL8, CYB561, CYB5A, CYB5R1, CYLD, CYTH1, DAGLA, DCAF5, DCBLD2, DCUN1D3, DCUN1D4, DCUN1D5, DDIT3, DDIT4, DDX60, DDX60L, DEAF1, DENND1B, DENND3, DENND5A, DEPP1, DESI1, DGKD, DHRS9, DIO3, DIPK1A, DIS3, DLX2, DNAJA1, DNAJB4, DNAJB6, DNAJB9, DNAJC16, DNAL1, DNER, DNMT3A, DNMT3B, DRAM1, DSE, DTX3L, DUS1L, DUSP3, DYNC2I1, DYNLT1, DYRK3, E2F6, EDF1, EDN1, EEIG1, EFEMP1, EFHD2, EFNA5, EFR3A, EGLN1, EGR1, EGR2, EHD1, EIF2AK2, EIF2S1, EIF4EBP2, EIF5, EIF5A2, ENDOD1, ENO1, ENTPD7, EPGN, EPHA7, EPHB2, EPSTI1, ERAP1, ERAP2, ERRFI1, ESM1, ETS2, EVC, FAM162A, FAM217B, FAM3C, FAS, FASTKD2, FBXL2, FBXO36, FCHO2, FDX1, FERMT2, FGD6, FGF1, FGF5, FGF7, FGFBP1, FHIP2A, FIS1, FKBP1A, FLCN, FLRT3, FLVCR2, FMN2, FN1, FNBP4, FNDC3B, FOXO1, FRMD5, FRMD6, FTHL17, FTMT, FUT8, FYB1, FYTTD1, FZD5, FZD8, G0S2, GADD45A, GALNT1, GALNT3, GAS6, GATA6, GBP2, GBP3, GBP4, GBP5, GCNT2, GCNT3, GDF15, GEM, GFM2, GFPT2, GHR, GJA1, GLB1, GLG1, GLIPR2, GLRX, GLRX2, GMPR, GNA13, GNAQ, GNAZ, GOLGA6B, GOLM2, GPER1, GPR155, GPR180, GPR37, GPR87, GPRC5B, GPRC5C, GPX1, GRB10, GRK5, GRPEL2, GTF2B, GTPBP1, GULP1, HCFC2, HERC5, HERC6, HERPUD1, HERPUD2, HFE, HIRA, HIVEP1, HIVEP3, HK2, HLA-B, HLA-C, HLA-E, HLA-F, HLA-G, HMGA2, HMGCS1, HMOX1, HOMER3, HRK, HSF2BP, HSP90B1, HSPA5, IARS1, ICAM1, ICMT, ID2, IDS, IFI16, IFI44, IFIH1, IFIT5, IFITM1, IFNB1, IGFBP3, IL15RA, IL1B, IL1RAPL1, IL24, IL32, IL4I1, IL6, IL6R, IL6ST, INHBA, INSIG2, IRF1, IRF2, IRF6, ISG20, ITGB5, ITIH5, ITM2C, JAK2, JARID2, JAZF1, JPT1, JUN, JUNB, KBTBD8, KCNAB2, KCNB1, KCNQ1, KCTD1, KCTD10, KCTD8, KDM3A, KDM4C, KIAA0040, KIAA0513, KIAA1191, KIAA1217, KIF1B, KITLG, KLC1, KLF3, KLF4, KLF6, KLHL20, KLHL21, KLHL4, KLK10, KMO, KPNA5, KRR1, KRT34, KRTAP1-5, KRTAP3-1, L3HYPDH, LACTB, LAMA3, LAMB3, LAMC2, LAMP2, LAMP3, LANCL1, LAP3, LARP6, LCOR, LDAF1, LDHA, LGALS3, LGALS8, LGALSL, LGMN, LHFPL6, LIMA1, LIMK1, LIPA, LMO2, LNPEP, LNPK, LOXL1, LPXN, LRATD1, LRFN3, LRPAP1, LRRC8A, LSS, LUM, LYST, LZTFL1, MAB21L4, MAEA, MAL, MALL, MAN1A1, MAP1B, MAP2, MAP2K1, MAP3K13, MAP3K14, MAP7D2, MAPK6, MARCKS, MARVELD2, MAT2B, MATN2, MATN3, MAX, MCL1, MCU, MCUB, MECP2, MEIS2, MEST, MFAP1, MFSD1, MFSD12, MGAT2, MGLL, MIA3, MILR1, MIMS1, MKX, MLKL, MMAA, MMP13, MMP3, MMP7, MOB3C, MORC3, MOSPD1, MOXD1, MRAS, MREG, MRPS24, MRPS25, MRPS30, MSI1, MSRA, MT1A, MT1B, MT1E, MT1G, MT1M, MT1X, MT2A, MVP, MX1, MX2, MXD1, MXI1, MXRA7, MYADM, MYBBP1A, MYD88, MYEOV, MYO1E, NAMPT, NBN, NCF2, NCK1, NCOA3, NCOA7, NCS1, NDRG1, NDUFA12, NECAB1, NECTIN3, NEK6, NEMP1, NETO2, NEURL1, NEXN, NFAT5, NFE2L1, NFKBIA, NFKBIE, NHLRC3, NIBAN2, NID2, NIN, NINJ1, NIPSNAP2, NIPSNAP3A, NLRP3, NMI, NMRK1, NMT1, NOCT, NOG, NPTX1, NR1D1, NR2F2, NR3C2, NREP, NRP1, NT5C2, NT5C3A, NT5E, NTN4, NUAK1, NUP62, NUP98, NXPE3, NXT2, OAS1, OAS3, OASL, OAZ2, OGFRL1, OGT, OPTN, OSTC, OSTM1, OVOL1, OXCT1, OXSR1, OXTR, P4HA1, P4HA2, PABPC5, PAFAH1B1, PALS1, PAM, PANX1, PAPLN, PAQR3, PAQR5, PAQR7, PARP12, PARP14, PARP8, PARP9, PBX3, PCDH7, PDK1, PDP1, PEA15, PELI3, PFKFB2, PFKFB4, PGBD3, PHF11, PHF20L1, PHLDA2, PHLDB2, PHTF1, PI3, PIGZ, PIK3CA, PIK3CB, PIP4K2A, PIP4P2, PITPNB, PKIA, PKIB, PLA1A, PLA2G4A, PLAAT2, PLAGL1, PLAT, PLD6, PLEK2, PLEKHA3, PLEKHA4, PLEKHA7, PLK2, PLOD2, PLSCR1, PLXNA1, PLXNB2, PMAIP1, PML, PNO1, PNPT1, PNRC1, POC1B, PODXL, POFUT4, POLK, POMGNT2, PON2, PORCN, PPFIA4, PPIC, PPIF, PPM1K, PPP1CB, PPP1R3F, PPP2CA, PPP2R5B, PPP3CC, PPT2, PRDX1, PRKAB2, PRKCE, PRMT2IP, PRNP, PROP1, PRRG1, PRSS35, PSEN2, PSKH1, PSMB8, PSMB9, PSME2, PSMF1, PTBP2, PTGS2, PTP4A2, PTPN1, PTPRF, PTPRR, PTX3, PUDP, PXK, QDPR, QKI, QSOX1, RAB27B, RAB42, RAB8B, RABEP1, RANBP3, RASGRP3, RBBP6, RBM11, RBM25, RBMS3, RBPJ, RBSN, RCAN1, RCN2, RESF1, RETSAT, REV3L, RFTN1, RGL1, RGMB, RGS20, RGS4, RHOC, RHOQ, RHOU, RIGI, RIPK2, RLF, RND3, RNF114, RNF149, RNF2, RNF7, RNMT, ROBO1, ROBO4, ROR1, RP2, RPN2, RPS6KA3, RPS6KC1, RPUSD4, RRAD, RRAS2, RRBP1, RTCA, RTP3, RTP4, RUNX2, S100A4, S1PR1, SAA1, SAMD9, SAMD9L, SAMHD1, SAP18, SAR1A, SAT1, SCARB1, SCARB2, SCHIP1, SCP2, SEC24D, SECISBP2, SECTM1, SELENOT, SELENOW, SEMA3A, SEMA3D, SEMA7A, SERP1, SERPINB2, SERPINB7, SERPINE1, SERPINE2, SERPINI1, SERTAD1, SERTAD4, SETBP1, SGK1, SGMS1, SGPP1, SH2D5, SHANK2, SHC3, SHFL, SHISA2, SIPA1L3, SLC15A3, SLC15A4, SLC16A2, SLC16A3, SLC16A7, SLC18B1, SLC1A3, SLC22A4, SLC22A5, SLC25A28, SLC25A36, SLC2A1, SLC2A13, SLC31A2, SLC35F3, SLC37A2, SLC37A3, SLC39A13, SLC44A2, SLC4A4, SLC71A1, SLC9A9, SLFN5, SLIT2, SMAD1, SMYD3, SNX21, SNX9, SOAT1, SOCS1, SOCS5, SOD2, SORCS2, SP100, SP140, SP140L, SPAG9, SPATS2L, SPEF2, SPHK1, SPIN4, SPINK1, SPINK6, SPRED1, SPSB1, SPTLC1, SPTSSA, SQOR, SQSTM1, SRD5A1, SRPX2, SRXN1, ST3GAL6, STARD4, STAT1, STAT2, STC2, STEAP1, STK39, STK40, STOM, STRIP1, STT3B, STX3, STX6, STYK1, SUB1, SUGP2, SUSD4, SYNC, SYNE1, SYNE3, SYNJ2BP, TAB2, TANK, TAP1, TAPBP, TBC1D19, TBC1D7, TBK1, TCAIM, TCF20, TCF4, TCF7, TDRD7, TEKT4, TENT2, TENT5A, TFG, TFPI2, TGFB3, TGFBI, TGFBR2, TGM2, THAP2, THBS1, THEMIS2, THSD1, THUMPD2, TICAM1, TK2, TLE4, TLR2, TLR3, TM2D3, TMC8, TMCC1, TMED10, TMED5, TMEM106B, TMEM109, TMEM117, TMEM127, TMEM129, TMEM131, TMEM132A, TMEM140, TMEM145, TMEM14C, TMEM254, TMEM38B, TMEM41B, TMEM45A, TMEM47, TMEM63B, TMEM64, TMEM87A, TMEM9B, TMTC2, TNC, TNFAIP3, TNFAIP8, TNFSF10, TNIK, TOR1AIP2, TP53BP2, TPBG, TPCN1, TPGS2, TPI1, TPM1, TRAF1, TRANK1, TRIM14, TRIM21, TRIM22, TRIM25, TRIM47, TRIM5, TRIM58, TRIM6, TSC22D2, TSPAN2, TSPAN3, TSPAN8, TSPAN9, TTC13, TTC19, TTC7B, TUBB2A, TXNDC15, TXNIP, TYMP, UAP1, UBE2E2, UBE2L6, UBFD1, UBL3, UBP1, UBXN2A, UCHL3, USP15, USP18, USP42, USP6, UST, VAMP4, VASN, VEGFA, VEGFC, VEZT, VGLL4, VSTM2L, WARS1, WASHC4, WBP1L, WDFY1, WDR1, WDR26, WDR36, WDR41, WFDC3, WNT4, WWC2, XAF1, XKR8, XRCC4, XRN1, YOD1, YWHAZ, ZBTB1, ZBTB34, ZBTB47, ZC3H12C, ZC3HAV1, ZCCHC2, ZDHHC21, ZDHHC3, ZFAND2A, ZFHX3, ZFHX4, ZFP36L1, ZFP36L2, ZFYVE26, ZHX1, ZMIZ2, ZNF121, ZNF302, ZNF395, ZNF404, ZNF586, ZNF614, ZNF654, ZNF704, ZNFX1, ZSCAN32

Column: 41467_2018_5729_MOESM6_ESM.xlsx-Chromatin_Modifier_Genesets-PRC2_EZH2_UP_V1_DN
Caption: selection occurs in the drug-induced differentiation-state enriched DTPs. We performed whole exome sequencing on HCC11**4**  Supplementary Data 3
Genes (192): ABLIM3, ACTL8, ADGRG1, ADGRL4, AFP, AHNAK2, ALDH1A2, ALDH1A3, AMMECR1, ANGPTL2, ANGPTL4, ANKH, ANKRD46, ANPEP, APOF, ARL4C, ART3, ASIC2, ASPN, ATF6, ATXN1, B3GALT4, B4GALNT1, BHMT2, BMP2, BPGM, C3orf52, CARD9, CCDC68, CCK, CCNJL, CCR3, CD70, CDADC1, CDCP1, CDH13, CFAP69, CLEC2B, CLEC4E, CLIP1, CNIH3, COL10A1, COL13A1, COL4A5, COL4A6, COLEC10, CORO2B, CRCT1, CROT, CXCL8, DCBLD2, DIPK1A, DKK2, DMD, DNAJC12, DUSP3, DUSP8, EDN1, EPHB2, ERAP2, EREG, ESM1, ETV1, ETV4, EYA3, F2RL1, FLVCR2, FOLR3, FPR3, FXYD6, FZD1, GFPT2, GMIP, GPM6B, GPR37, HBEGF, HS3ST3A1, HYAL3, IDS, IFI44, IFT54, IL13RA2, IL15RA, IL33, IL33R, IL6R, IRF8, ITGA2, JUP, KCNA1, KCNA2, KCNJ10, KCTD12, KIAA0319L, KIAA0513, KIR2DL4, KLF11, KLF13, KLF4, KLK7, KYNU, L1CAM, LMTK1, LUZP4, MALL, MAN2A1, MATCAP2, MCTP1, MEGF9, MMP10, MT4, MTHFD2L, MTMR10, NES, NOVA1, NPAS2, NPC1L1, NR0B2, NR3C2, NR4A2, NTSR1, NUP58, OPA3, OPN3, ORAI2, OSGIN1, OSTM1, OTUB2, PAMR1, PAQR5, PCBP3, PCDH9, PCTP, PDGFA, PIK3CB, PIR, PKIA, PLCB1, PMEPA1, POMT2, POPDC3, PPFIA4, PPP2R1B, PRKG2, PRSS3, PTBP2, PTHLH, PTPRB, RASL12, RGCC, RGS16, RGS17, SCML1, SEMA3A, SERPINB2, SETBP1, SHISAL1, SLC14A1, SLC16A8, SLC19A2, SLC2A3, SLC35D2, SLC5A7, SLC6A15, SLPI, SMPDL3A, SRD5A1, SRPX2, ST6GAL1, TBC1D19, TBXAS1, TMC7, TMEM100, TMEM35A, TNFAIP6, TOR4A, TRAPPC14, TRIB1, TSPAN13, TSPAN7, TTLL7, TUB, TUBA4A, UBE2O, UCP1, VSNL1, VWA5A, WDR37, YOD1, YRDC, ZNF215, ZNF324

Column: 41467_2018_5729_MOESM6_ESM.xlsx-Chromatin_Modifier_Genesets-PRC2_EZH2_UP_V1_UP
Caption: selection occurs in the drug-induced differentiation-state enriched DTPs. We performed whole exome sequencing on HCC11**4**  Supplementary Data 3
Genes (189): ACTC1, ADAMTS5, AFF3, AGTR1, APLP1, ATG16L1, ATP4B, AURKB, BARX1, BCCIP, BUB1, CACNA2D2, CAMK4, CASC3, CD320, CDC25A, CDC45, CDH17, CDT1, CEBPE, CENPF, CENPU, CGA, CHM, CNGB3, COQ8B, CORO1A, CPEB1, CRYBG2, CUL9, CXCL12, CYB5B, CYP3A7, DCSTAMP, DDB2, DDHD2, DEF6, DEPDC1, DEPDC5, DLGAP5, DNA2, DNMT3L, DOC2B, DPY19L4, DSCC1, ECT2, ELL2, ELP6, EPHX2, ETS1, EXOSC8, EZH2, FCN3, FKBP5, FKBP6, FOSL2, FOXN3, FUT7, GALR3, GAS1, GJC2, GLRA2, GNA15, GNB1L, GRM4, GTPBP4, GUCY1A2, H3C7, HAS2, HAUS5, HBD, HCFC1R1, HELLS, HJURP, HMMR, HMOX1, HOXA10, HOXD11, HP1BP3, IFIT1, IL17RB, INHBB, INO80D, IQCC, KCND1, KCNS1, KCTD2, KIF15, KIF4A, KLHL11, KNTC1, KRT81, LBR, LEMD3, LGALS7, LIN7A, LINS1, LMNB1, LMOD1, LPGAT1, LRP12, LRRC20, LRRC32, LRRC61, MCM10, MCM2, MED18, MEFV, METTL16, MIS18BP1, MPIG6B, MRPS18B, MS4A12, MSH5, MST1R, MTCL2, MXD3, MYBL2, MYT1L, NCAPH, NFE2, NFIB, NGF, NLGN1, NMBR, NPAS1, NPR3, NR6A1, NUP37, NUP43, OCEL1, OIP5, OLFML2B, OXNAD1, OXTR, PAGE4, PAN2, PCK2, PCYT1B, PEAK1, PILRB, PITX1, PLCD1, PLN, PNOC, POLR3G, PRIM1, PRSS1, PSPH, PSRC1, PTGDS, PTPRD, PUS7, RAD54L, RDH5, RFC4, RNF19A, RPS6KA6, SCN3A, SIGLEC5, SKP2, SLC16A10, SLC2A6, SLC7A2, SLC8A1, SOAT2, SPAG11A, STK26, SULF1, SYN1, SYP, SYT11, TACC3, TBC1D2, TFAM, THBS2, THOP1, TNFSF11, TOX, TPD52L1, TRPM4, TTK, UTF1, VPS37B, WDR76, XRCC3, ZNF219, ZNF446, ZNF574

Column: 41467_2018_5729_MOESM6_ESM.xlsx-Chromatin_Modifier_Genesets-PAL_PRMT5_TARGETS_DN
Caption: selection occurs in the drug-induced differentiation-state enriched DTPs. We performed whole exome sequencing on HCC11**4**  Supplementary Data 3
Genes (29): CANX, CCN1, CKB, CNR1, EFNB3, FABP4, GATA4, GLYR1, GZMA, IL1A, KLF10, KRT17, LCN2, METTL3, MLLT11, MYT1L, NOCT, NUPR1, PGK2, PPIE, PVALB, SEL1L, SERPINE1, TBC1D10A, TCF15, THBD, TOB1, UTS2R, VCAM1

Column: 41467_2018_5729_MOESM6_ESM.xlsx-Chromatin_Modifier_Genesets-PAL_PRMT5_TARGETS_UP
Caption: selection occurs in the drug-induced differentiation-state enriched DTPs. We performed whole exome sequencing on HCC11**4**  Supplementary Data 3
Genes (203): ABCG2, AHCY, ANAPC5, ANP32B, ANP32E, APEX1, ARGLU1, ARL2BP, AURKAIP1, AURKB, B9D1, C1R, CALM3, CAPG, CARM1, CASP8AP2, CAVIN3, CCNB2, CD34, CD99, CDC20, CDC25C, CDK4, CETN2, CETN3, CFDP1, CHRAC1, CKS1B, CKS2, CLCN4, COL6A2, COPS3, CPNE1, CPT1A, CSTF3, CTBP1, CTPS2, CUEDC2, CXCL12, CYP1B1, DNAJC13, DOCK7, DTD1, ECH1, ECHS1, ECT2, EHMT2, EIF4G2, ELOF1, EMC6, EMP3, EVL, FIGNL1, FKBP4, FMR1, FOXG1, FSTL1, GAS1, GAS2, GCAT, GJA1, GMNN, GSDME, GSTZ1, GTF2I, GUSB, H2AX, H2AZ2, HAS2, HAT1, HAUS6, HELLS, HMGB2, HNRNPL, HSPA4, HYPK, ID2, IGBP1, ILF3, INCENP, INTS8, IPO4, IRAK1, IVD, JPT1, KIF11, KIF20A, KIF23, KPNA2, LAGE3, LARP7, LOXL1, LSM2, LSM3, LUC7L3, MAP4, MARCKS, MCM2, MCM4, MET, MKI67, MRPL18, MRPL20, MRPL48, MRPS21, NAA38, NCAM1, NCBP2, NDE1, NDN, NDUFA13, NDUFB8, NFIB, NFKB1, NFYC, NME1, NNT, NONO, NOP58, NR2F1, NR2F2, NUP35, NUP85, NUP88, ODC1, P3H3, PBRM1, PCDH7, PCLAF, PDCD6IP, PKD2, PKP4, PLAGL1, PNP, POLE2, POSTN, PPA2, PPP1R7, PRELID1, PRIM1, PRIM2, PROS1, PSIP1, PSMB5, PSMC3, PSMD6, PTN, PTOV1, PTPRK, RACGAP1, RARS2, RASA1, RBL1, RBM3, RCBTB1, RCN2, RFC5, RHOJ, RPA2, RRM1, RSRP1, RXYLT1, SART3, SET, SF3A3, SFRP2, SLBP, SLC25A5, SLC35A1, SLC38A4, SLIRP, SMARCE1, SNRPA, SPCS2, SPTSSA, SRSF1, SRSF6, SRSF7, ST7, STMN1, STRAP, TACC3, TARDBP, TGFBI, TIA1, TMPO, TOMM5, TOPBP1, TRIP13, TSEN34, TTK, TUBB2A, TUFM, U2AF2, UBE2E3, UBE2M, UHRF1, VCAN, WLS, WTAP, YWHAB, ZNF503, ZNF841

Column: 41467_2018_5729_MOESM6_ESM.xlsx-Chromatin_Modifier_Genesets-GO_HISTONE_H3_K4_METHYLATION
Caption: selection occurs in the drug-induced differentiation-state enriched DTPs. We performed whole exome sequencing on HCC11**4**  Supplementary Data 3
Genes (30): ARID4A, ASH1L, ASH2L, BEND3, CTR9, CXXC1, DPY30, DYDC1, DYDC2, H1-2, H1-3, H1-4, KDM6A, KMT2A, KMT2C, KMT2E, OGT, PAXIP1, RBBP5, RTF1, SETD1A, SETD1B, SETD3, SETMAR, SKIC8, TET2, TET3, WDR5, WDR82, ZNF335

Column: 41467_2018_5729_MOESM6_ESM.xlsx-Chromatin_Modifier_Genesets-Granit_EZH2_activity_basallike
Caption: selection occurs in the drug-induced differentiation-state enriched DTPs. We performed whole exome sequencing on HCC11**4**  Supplementary Data 3
Genes (113): ANKS6, ANP32E, APOBEC3B, ART3, AUNIP, BRIP1, BYSL, CA9, CALB2, CALCB, CDCA2, CHI3L1, CHI3L2, CHST6, CP, CRYAB, CYP39A1, DDX39A, DEPDC1, DHCR7, DSC2, DSC3, DSG3, ENTREP3, ETV6, FANCE, FBL, FERMT1, FGFBP1, GABRP, GAR1, GCNT2, GPT2, GRB10, ITGB4, ITGB8, IVNS1ABP, KCNK5, KHDRBS3, KLK10, KLK5, KLK7, KRT16, KRT17, KRT23, KRT6A, KRT6B, KRT9, LAMP3, LBR, LCN2, LDHB, LYAR, MAD2L1, MCCC1, MIA, MID1, MIS18A, MMP7, MOB3B, MTHFD1L, NFE2L3, NIP7, NPR3, NT5DC3, NUDCD1, OGFRL1, PARP1, PCDHB9, PGBD5, PKP1, PLA2G4A, PLCG2, PLEKHF1, POP1, PPP1R14C, PROM1, PROSER1, PTPN2, PUS7, RAP2B, RHBDL2, RHEB, RIPK2, RTKN2, S100A1, S100A2, SERBP1, SF3B3, SFT2D2, SHCBP1, SLC25A19, SLC43A3, SLC6A14, ST3GAL6, ST8SIA1, STAC, STK38, STK38L, TARBP1, TBC1D22B, TBPL1, TMEM38A, TRIM29, U2AF1, UGT8, URB2, UTP4, VEGFA, VGLL1, VSNL1, WDR4, XPO5

Column: 41467_2018_5729_MOESM6_ESM.xlsx-Chromatin_Modifier_Genesets-Granit_EZH2_activity_LumProg
Caption: selection occurs in the drug-induced differentiation-state enriched DTPs. We performed whole exome sequencing on HCC11**4**  Supplementary Data 3
Genes (58): ADGRF1, ATP13A5, ATP6V0A4, ATP6V1B1, BBOX1, C3, CALB2, CCL28, CHI3L1, CHI3L2, CHST9, CILK1, CITED2, CLDN8, CXCL17, CXCL5, DAPP1, DENND11, DEPP1, DMBT1, DNTTIP1, E2F2, FOXQ1, GABRP, GUCY1A1, IKBKE, IL27RA, KIT, KLK10, KLK6, KRT15, LCN2, LOX, LTA4H, MAD2L1, NDRG2, PGBD5, PROM1, RRAGD, S100A1, SAA2, SERPINB3, SERPINB7, SLC34A2, SLC39A8, SLC5A6, SLC6A14, SLPI, SNTB1, SORBS2, SPOCD1, ST6GALNAC5, ST8SIA1, TARBP1, TLR2, TLR5, VGLL1, XDH

Column: 41467_2018_5729_MOESM6_ESM.xlsx-Chromatin_Modifier_Genesets-Granit_EZH2_activity_Geneset9
Caption: selection occurs in the drug-induced differentiation-state enriched DTPs. We performed whole exome sequencing on HCC11**4**  Supplementary Data 3
Genes (78): ADGRE2, ART3, BBOX1, BMAL2, BMP2, CALB2, CCDC88A, CDC42EP3, CHI3L1, CLIP4, CX3CL1, CXCL1, CYP39A1, CYRIA, DEPP1, DTX4, ECHDC1, EDN1, ETV6, FBL, FERMT1, FGFBP1, GABRP, GCNT2, GLS, ICAM1, IFNAR2, IL27RA, IL6, ITGB8, KHDRBS3, KLK5, KLK6, KLK7, KRT17, KRT6B, LBR, LDHB, LY75, MET, MIA, MID1, MMP7, NFE2L3, OGFRL1, OXCT1, PELI1, PHLDA1, PI3, PIM1, PKP1, PLA2G4A, PLEKHF1, PROM1, PTPRK, RCAN1, RIMS3, RRAGD, S100A2, SERBP1, SERTAD2, SLC34A2, SLC43A3, SLC6A14, SLPI, ST3GAL6, ST6GALNAC5, ST8SIA1, STAC, TGFA, TLE4, TLR1, TLR2, TM4SF1, TRIM29, TRMT11, UGT8, VGLL1

Column: 41467_2018_5729_MOESM6_ESM.xlsx-Chromatin_Modifier_Genesets-Granit_EZH2_activity_All
Caption: selection occurs in the drug-induced differentiation-state enriched DTPs. We performed whole exome sequencing on HCC11**4**  Supplementary Data 3
Genes (189): ADGRE2, ADGRF1, ANKS6, ANP32E, APOBEC3B, ART3, ATP13A5, ATP6V0A4, ATP6V1B1, AUNIP, BBOX1, BMAL2, BMP2, BRIP1, BYSL, C3, CA9, CALB2, CALCB, CCDC88A, CCL28, CDC42EP3, CDCA2, CHI3L1, CHI3L2, CHST6, CHST9, CILK1, CITED2, CLDN8, CLIP4, CP, CRYAB, CX3CL1, CXCL1, CXCL17, CXCL5, CYP39A1, CYRIA, DAPP1, DDX39A, DENND11, DEPDC1, DEPP1, DHCR7, DMBT1, DNTTIP1, DSC2, DSC3, DSG3, DTX4, E2F2, ECHDC1, EDN1, ENTREP3, ETV6, FANCE, FBL, FERMT1, FGFBP1, FOXQ1, GABRP, GAR1, GCNT2, GLS, GPT2, GRB10, GUCY1A1, ICAM1, IFNAR2, IKBKE, IL27RA, IL6, ITGB4, ITGB8, IVNS1ABP, KCNK5, KHDRBS3, KIT, KLK10, KLK5, KLK6, KLK7, KRT15, KRT16, KRT17, KRT23, KRT6A, KRT6B, KRT9, LAMP3, LBR, LCN2, LDHB, LOX, LTA4H, LY75, LYAR, MAD2L1, MCCC1, MET, MIA, MID1, MIS18A, MMP7, MOB3B, MTHFD1L, NDRG2, NFE2L3, NIP7, NPR3, NT5DC3, NUDCD1, OGFRL1, OXCT1, PARP1, PCDHB9, PELI1, PGBD5, PHLDA1, PI3, PIM1, PKP1, PLA2G4A, PLCG2, PLEKHF1, POP1, PPP1R14C, PROM1, PROSER1, PTPN2, PTPRK, PUS7, RAP2B, RCAN1, RHBDL2, RHEB, RIMS3, RIPK2, RRAGD, RTKN2, S100A1, S100A2, SAA2, SERBP1, SERPINB3, SERPINB7, SERTAD2, SF3B3, SFT2D2, SHCBP1, SLC25A19, SLC34A2, SLC39A8, SLC43A3, SLC5A6, SLC6A14, SLPI, SNTB1, SORBS2, SPOCD1, ST3GAL6, ST6GALNAC5, ST8SIA1, STAC, STK38, STK38L, TARBP1, TBC1D22B, TBPL1, TGFA, TLE4, TLR1, TLR2, TLR5, TM4SF1, TMEM38A, TRIM29, TRMT11, U2AF1, UGT8, URB2, UTP4, VEGFA, VGLL1, VSNL1, WDR4, XDH, XPO5

Column: 41467_2018_5729_MOESM6_ESM.xlsx-TF_Activity_Genesets-FRA1_UP
Caption: selection occurs in the drug-induced differentiation-state enriched DTPs. We performed whole exome sequencing on HCC11**4**  Supplementary Data 3
Genes (289): ABCA1, ACKR3, ADAMDEC1, ADAMTS2, ADCY9, ADGRG1, ADSS1, AEBP1, AGPAT4, AHNAK2, ALDH1L1, ALDH3B1, ALDOC, ALOX5AP, ANGPTL7, ANKRD55, ANTXR1, ARID1A, ARSA, ASB11, B4GALT1, B4GALT5, BGN, BICRA, BNIP3, BRWD3, BTG2, C1QTNF6, C1R, C1RL, CASP1, CASP12, CASP4, CAVIN3, CCDC80, CCDC88A, CCNG2, CD109, CD47, CD53, CDH13, CFB, CH25H, CLEC4E, CMYA5, COL17A1, COL1A1, COL4A5, COL6A1, COL6A2, COPZ2, COQ8A, CP, CPQ, CSAD, CST3, CTSA, CXCL12, CXCL2, CYP7B1, DAB2, DCLK1, DHX58, DTX3L, DUSP1, ECM1, EGFLAM, EGLN3, EGR2, ENPP2, EVI2A, EXT1, F13A1, FBXO44, FCGRT, FGF5, FGFR1, FKBP14, FMNL2, FMNL3, FN1, FOS, FOXO1, FOXP1, FOXRED2, GBP1, GBP3, GBP6, GDPD2, GEM, GJA1, GLIPR2, GLIS3, GLRX, GPC1, GPR18, GPRIN3, GRN, GSTM2, H1-2, H1-3, HACD4, HDAC5, HLF, HNRNPF, HP, HSD11B1, ID3, IER2, IFI27, IFI44, IFIT1, IFIT3, IFITM1, IFNAR2, IGF2, IGSF3, IL13RA1, IL33R, IL6, IRF7, IRF9, IRGM, ITGA5, ITM2C, JUN, KCTD15, KLF13, KRT39, LBP, LCN2, LGALS3BP, LHFPL2, LIPA, LMCD1, LTB4R, LTBP3, MACROD1, MAFB, MAP3K8, MARK1, MASP1, MATN2, MCOLN3, MEX3B, MFGE8, MGP, MGST2, MMP10, MMP11, MMP12, MMP13, MMP14, MMP2, MMP3, MNDA, MPPED1, MSR1, MTARC2, MX1, MX2, NBL1, NCF4, NFATC1, NFKBIA, NFKBIZ, NNMT, NOTCH4, NR4A2, OAS2, OGN, OLFM1, OSMR, P3H1, P4HA1, PALM, PARP3, PBX1, PCOLCE, PDE1A, PDE2A, PDE4B, PDGFRB, PDGFRL, PDP1, PHF11, PIK3CB, PIK3IP1, PIK3R1, PINK1, PIP5K1A, PKD1, PLA2G5, PLAT, PLD3, PLPP3, PMP22, PNRC1, PROKR1, PRRX1, PRSS8, PTGES, PTN, PTPN13, PTPRS, PXYLP1, QSOX1, RAB3GAP2, RAET1E, RCAN1, RGS10, RGS2, RGS3, RHOB, RIN2, RIPK2, RNASE10, RNF144A, RRAGD, SAA1, SAMD9L, SCARA5, SCARB2, SCD, SDC3, SDK1, SELENOP, SERPINH1, SERTAD4, SFXN3, SH3KBP1, SIRPA, SLAMF8, SLC29A1, SLC2A1, SLC41A2, SLC6A2, SLC6A4, SLC7A2, SLPI, SNAI2, SNN, SNTA1, SORBS1, SORD, SP100, SPARC, SPRY3, SPSB1, ST6GAL1, STAT1, STAT3, STC1, STEAP3, STEAP4, STK35, SULF2, TARS2, TCP11L2, TEX101, TGFB2, TGFB3, TLR2, TMEM119, TMEM45A, TNFRSF11B, TNXB, TPM4, TRAFD1, TREM2, TRIB2, TRIM34, TSC22D1, TSPAN11, TTYH3, TXNIP, USP18, VASN, VGLL4, VWA1, VWA5A, WDR82, XDH, YPEL2, ZBP1, ZEB1, ZEB2, ZFP36, ZFP36L1

Column: 41467_2018_5729_MOESM6_ESM.xlsx-TF_Activity_Genesets-FRA1_DN
Caption: selection occurs in the drug-induced differentiation-state enriched DTPs. We performed whole exome sequencing on HCC11**4**  Supplementary Data 3
Genes (159): ACE2, ACER3, ADIPOR2, AFP, ALG13, ANKRD1, ANKRD22, ANO9, ANXA3, AP1M2, AQP5, ARAP2, AREG, ATP8B1, BASP1, BCAT1, BSPRY, BUB1, CALN1, CAVIN2, CBARP, CCDC68, CCND1, CCND2, CCNE2, CCNG1, CD38, CDH1, CDYL2, CENPI, CEP55, CLDN1, CLDN3, CLDN6, CLDN7, CRB3, CSF3, CST6, CTNNAL1, CYSLTR1, DDAH1, DENND2D, DHCR24, DPPA2, EDN1, ENTPD3, EPCAM, ESRP1, EXO1, FANCB, FGF13, FGFBP1, FHOD1, GALNT12, GDF5, GINS1, GJB2, GPR87, GRB7, HELLS, HS3ST1, IGF2BP1, IGSF5, ITGB6, ITM2A, IVNS1ABP, KCNK1, KLF5, KLK10, KRT18, KRT5, KRT7, KRT76, KRT80, KRT85, LAMA3, LCE1B, LENG8, LPCAT1, LRR1, LSR, MAL, MAL2, MAPKAPK3, MBNL3, MBOAT1, MFSD2A, MLF1, MPZL2, MPZL3, MSLN, MTHFD2, MYH14, NCAPH, NME1, NRARP, NRG1, NRXN1, OCLN, ODC1, ORC1, OVOL2, OXR1, P2RY12, PADI1, PAN3, PASK, PCDH1, PCOLCE2, PHGDH, PLAC1, PLAU, PLEKHA6, PLK2, PPBP, PRSS16, PRSS22, QKI, RAB25, RAD51, RAD51AP1, RASSF6, RBM47, RGS5, RHOU, RIPK4, RPS6KA6, RRAS2, S100A14, SAMD10, SDCBP2, SERINC2, SERPINB5, SFMBT2, SGPP2, SHMT1, SIGIRR, SLC16A13, SNAI3, SPECC1, SPINT1, ST14, STBD1, SYCE2, TACSTD2, TBC1D9, TFRC, TMEM125, TMEM51, TMEM54, TMPRSS11E, TMPRSS2, TPM1, TRIP13, UNG, VGLL3, WNT10A, WNT7A, ZMYND15

Column: 41467_2018_5729_MOESM6_ESM.xlsx-TF_Activity_Genesets-Chu_GATA3__UP
Caption: selection occurs in the drug-induced differentiation-state enriched DTPs. We performed whole exome sequencing on HCC11**4**  Supplementary Data 3
Genes (81): ADAMTS9, ADARB1, AK5, BMP5, CA2, CCDC85A, CDH1, CFAP95, CGA, CLCN5, CLIC5, CXCL16, CYFIP2, DIRAS3, DMKN, DPP4, ENTPD3, EPPK1, F11R, FAM174B, FAM184B, GPR87, GPRC5B, GREB1L, GRTP1, HEY1, HHIP, HKDC1, HSD3B1, IL1A, INHBA, JCAD, KRT14, KRT34, LIPG, LONRF2, LPL, LUM, LYPD1, LYPD6B, MMP12, MMP3, MOXD1, MPZL2, NEBL, NPPB, NUP210, ODAPH, OVOL2, PAPPA, PRND, PSG1, PSG3, PSG4, PSG5, PSG6, PSG7, PSG9, PTPN22, RASGRP1, RASSF2, RCAN2, RETREG1, RGS5, SAMSN1, SCG2, SLC27A2, SLC44A1, SLC4A4, SLCO2A1, SMKR1, SPINT1, TCN1, TMEM40, TMEM45B, TNFAIP3, TRIM29, UGT1A1, ZG16B, ZNF165, ZNF365

Column: 41467_2018_5729_MOESM6_ESM.xlsx-TF_Activity_Genesets-Chu_GATA3__DN
Caption: selection occurs in the drug-induced differentiation-state enriched DTPs. We performed whole exome sequencing on HCC11**4**  Supplementary Data 3
Genes (33): ADSS1, AFF3, CAMK1D, CCDC3, CDH11, CELF2, CEMIP, COL27A1, COL8A1, EDNRB, FOXA2, GAL, GJA1, GPC6, HAS2, IGDCC4, INHBB, IRX5, KHDRBS3, LOX, NAV2, NNMT, PABPC4L, PCLO, PRR5L, PXDN, SATB1, SLAIN1, SLC22A3, SLC38A4, SOX4, TMEM71, ZNF804A

Column: 41467_2018_5729_MOESM6_ESM.xlsx-TF_Activity_Genesets-Larsen_ZEB1_UP
Caption: selection occurs in the drug-induced differentiation-state enriched DTPs. We performed whole exome sequencing on HCC11**4**  Supplementary Data 3
Genes (63): ACKR1, ADARB1, ANXA6, ATP8B2, AXL, BGN, C1R, C1S, CCN1, CD70, CEP170, CFH, CHN1, CNRIP1, CNTNAP1, COL1A2, COL5A2, COL6A1, COL6A2, CYBRD1, DIXDC1, DKK3, DOCK10, DOCK4, EMP3, ENPP2, EPB41L2, F2R, FAP, FBLN1, FBN1, FERMT2, FHL1, GAS1, GAS6, GLT8D2, IKBIP, JAM3, JAZF1, LAMA4, LIX1L, LOXL1, MSRB3, MYLK, NAP1L3, P3H1, PDGFRB, PDLIM3, PMP22, RECK, RGS4, SPARC, ST3GAL2, STX2, SULF1, SYDE1, TCF4, TGFB1I1, TMEM158, VCAN, VIM, ZCCHC24, ZEB2

Column: 41467_2018_5729_MOESM6_ESM.xlsx-TF_Activity_Genesets-Larsen_ZEB1_DN
Caption: selection occurs in the drug-induced differentiation-state enriched DTPs. We performed whole exome sequencing on HCC11**4**  Supplementary Data 3
Genes (47): ADAP1, AP1M2, ARHGAP8, CDC50B, CDH1, CLDN7, CRB3, CYB561, DSC2, ELMO3, EPCAM, EPHA1, EPS8L1, ESRP1, F2RL1, FXYD3, GJB3, GRB7, GRHL2, HOOK1, INAVA, KDF1, KRTCAP3, LAD1, MAL2, MAP7, MAPK13, MARVELD3, OVOL2, P2RY2, PKP3, PROM2, PRRG2, PRSS8, RAB25, S100A14, SCEL, SH2D3A, SPINT1, ST14, STARD10, SYK, TMC4, TMC6, TMEM125, TP63, TSPAN1

Column: 41467_2018_5729_MOESM6_ESM.xlsx-TF_Activity_Genesets-AIGNER_ZEB1_TARGETS
Caption: selection occurs in the drug-induced differentiation-state enriched DTPs. We performed whole exome sequencing on HCC11**4**  Supplementary Data 3
Genes (35): CD24, CDC50B, CDH1, CDH11, CDH3, CDH4, CLDN7, CRB3, CXADR, DMKN, DSC2, DSP, EPCAM, EPPK1, F11R, GJB2, GJB3, MAL2, MARVELD2, MPZL2, MUC1, OCLN, PATJ, PCDH7, PKP3, PMEPA1, PPL, SCEL, SFN, SH3YL1, SHROOM3, SYTL1, TACSTD2, TSPAN1, TSPAN15

Column: 41467_2018_5729_MOESM6_ESM.xlsx-TF_Activity_Genesets-SNAIL_UP
Caption: selection occurs in the drug-induced differentiation-state enriched DTPs. We performed whole exome sequencing on HCC11**4**  Supplementary Data 3
Genes (250): ABAT, ABCA6, ACKR1, ACO1, ACYP2, ADGRL3, ADM, ALKBH5, AMMECR1, AMPH, ANGPT1, ANKRD28, AOX1, APOD, ARHGAP24, ARHGAP29, ARHGEF6, ARID5B, ARRDC3, ASPHD1, ATP8B2, BEAN1, BFSP1, BNIP3, BNIP3L, C17orf100, C1S, C8orf34, CADM3, CATSPERE, CBLB, CCN1, CCN2, CD163L1, CDC42EP5, CERCAM, CHI3L2, CHPT1, CHST2, CITED2, CLEC2B, CLIC2, CLIC3, COL6A1, CPE, CSGALNACT1, CTSF, CTSO, CXCL1, CXCL2, CXCL3, CXCL8, CYB5R2, DAB2, DCN, DDX17, DEPP1, DIP2C, DKK1, DNAJB4, DNAJC12, DRC8, DSEL, DTWD1, EID2B, EML1, EML6, EPM2AIP1, EREG, EVI2A, F2R, F2RL2, F8, FABP4, FARP1, FBN1, FBN2, FBXO32, FKBP7, FN1, FOXJ3, FOXO1, FPR1, FSTL1, FTL, GABPB1, GALNT15, GAS1, GCLC, GFPT2, GHR, GLIS1, GLT8D2, GLUL, GNG2, GPM6B, GPR173, GRIK2, H2AC19, H2AC6, H2AJ, H2BC21, H2BC5, HAS2, HLA-DMA, HSD11B1, HTATIP2, ICAM1, ICAM3, IFI44, IFI44L, IFT25, IGFBP6, IL18R1, IL1R1, IL1R2, IL33R, IL6, IL7R, IRS1, ITGB2, KANK2, KDELR3, KYNU, LGALS3, LHFPL6, LOX, LPAR1, LURAP1L, LY96, MAP2, MCAM, MGST1, MIB2, MME, MOSMO, MYLK, NAMPT, NAP1L3, NECTIN3, NEXN, NFIL3, NFKBIZ, NMNAT2, NPRL2, NPTXR, NR2F1, NR4A2, ORAI2, P4HB, PAPSS2, PCDH7, PCDH9, PCDHB10, PDE4B, PDE4DIP, PF4, PLA2R1, PLCXD1, PLEKHA6, PLPP3, POSTN, PPP1R3E, PRDM1, PROS1, PRR16, PRSS21, PRSS23, PTGFR, PTGS2, PTPN22, PTX3, QKI, QRSL1, RAMP1, RBBP6, REPS2, RGCC, RGL1, RGS2, RHEB, RIPOR2, ROS1, RTN1, S1PR3, SAMSN1, SBSN, SDC2, SELENBP1, SELENOM, SEMA3B, SERF2, SERPINE2, SEZ6L2, SF1, SFTPB, SGK1, SIX2, SLC16A6, SLC20A1, SLC25A18, SLC2A5, SLC38A10, SLC38A6, SLC5A3, SLC7A2, SLFN12, SLIT2, SMIM14, SNED1, SPARC, SPINK13, SPOCK1, SPX, SRGN, SRPX, STC2, STON1, SUGCT, SULF1, SULT1B1, SULT1E1, SYNE2, TBX3, TCTA, TDRD9, TENT5A, TFPI, TGFB2, TNFAIP6, TP53INP2, TPM1, TSGA10, TUT7, UGP2, VAMP1, VIM, VNN1, VSIG10L, VWA5A, WIPF1, WNT5A, YPEL2, ZEB1, ZEB2, ZMYND8, ZNF177, ZNF207, ZNF44, ZNF487
